Paper: PMC12786997
Source: Rummagene, which extracts columns of genes from supplementary tables. Genes are given as human symbols even where the study used another organism, and not in the table's order.

Column: ijms-27-00474.nxml-Table_1-Gene_Human
Genes (14): AMPD3, DNAJA3, DNAJB9, GAPDH, HBEGF, IL27RA, MPP4, POSTN, SSC5D, TNFRSF19, TRIB3, UNC5C, XBP1, YBX2
